Gene lists read by software from the paper's tables and supplementary files (Rummagene). Names were converted to human gene symbols, whatever the organism studied; row order is not kept.

Genes (430): CADPS RBP7 MT1G TBC1D8B HLA-B PRDM11 MT1F FRMD5 GPR176 GRM8 CLIC6 OLFML2A TSHZ2 CPED1 GLRX CELF5 LPCAT2 ELL3 TGFA ESRRG CADM2 HSPB3 LGALS1 FOXL1 OBSL1 RIPPLY2 PPP1R14A GRAMD1C IGF1 SLC16A10 ETS2 GABRA1 APOA1 PFKP NTRK3 CDH11 FBXL16 AVEN HECW2 SKAP1 GRIA3 BATF3 TCEAL2 TNNI3 RADX GXYLT1 MT1X FGF14 PAPPA2 ONECUT2 SCPEP1 TRABD2A PPARGC1A ADAMTS1 IFI6 BEX5 SCD NSG1 FAM110C PRKAA2 TEX15 HLA-DQB1 IL1RAP FGB FAM184A SIAH3 KLHL41 CXCL12 RNF182 SLCO6A1 CD93 ITPRIPL2 RLN2 CD40 KYNU AK9 LAMA4 RARRES2 PRL LPAR1 SLC4A8 TDRD7 SLC4A11 GNG4 MORC4 GRHL1 ATP10D TNNT1 SLC1A2 GAS2 SLC35D3 NDRG4 SLC25A21 FAM13C FGG MT1HL1 C7 TLCD4 CDX4 HPDL MTUS1 ABI3BP CTNNA2 PARVB TMEM108 SLC1A1 NEXMIF FLI1 CRB1 RARRES1 ITGAM RASGEF1A CRMP1 FOXF2 RIPPLY1 STEAP2 GCA WT1 EDN3 KREMEN1 PPP4R4 HIVEP3 RCAN3 DMRT2 DDR2 SSPN SALL3 GRM3 FAM162B SLFN11 CNMD ANO5 GUCY1A2 LAYN GAP43 CACNA1B RGS1 SPOCK3 HEY1 HNMT RGS13 PPBP SPOCK1 MARVELD1 TPD52L1 RAB3C GCAT MBNL3 SVIP LRRTM4 APOC1 SEMA3G NANOS1 CYRIA ADGRB3 TENM2 BDNF HMGN5 SORBS2 TLR3 SGCD RAB11FIP1 EFEMP2 NLGN1 GALNT5 ADAM22 CRIP1 SCN1A NTN1 ENPP5 IGSF1 S1PR3 TNIK ST8SIA3 CFAP95 MEOX1 NMU PRND SFN FOXD1 SYT11 DAZL ALB PARVA VSTM2L HAS2 PSTPIP1 TRIM72 ANG SP140L FBXO2 ENPP1 TNMD COXFA4L3 PDZRN4 BHLHE22 QPCT NPTX2 SLC5A7 GRB14 ENPP4 CTCFL MICB APOC3 APOA2 RIMS2 ADCYAP1R1 CALHM6 EML6 NFIA FOXC2 CPT1A PSMB8 CNGA3 BCL2 PDE11A RUNDC3B SHISA3 PLXDC1 CXCL6 SYTL2 RAB29 CHRDL1 TYRP1 CBLN2 TLL2 PMEL NRG3 SOX7 ABCA1 AGMAT PDYN HOXB7 ADRA2A DHCR7 OPTN RNASE4 CDKN2C SLC9B2 TMEM255A ADGRL4 ABCG1 MEIOC SPAG6 ADAMTS5 TFEB ASNS RPRML TTN RBM11 DKK2 CD1D TOX2 MGARP FGF18 TF CD44 SLFN13 ACTG2 AFP GPR137C APLNR UGT2B28 PLEKHH2 ADGRV1 EMP1 GJA5 FOXH1 ECRG4 PDGFRL PWWP3B PRIMA1 C1orf53 USH1C FASN SPINK1 SLC44A5 TRIM36 TCEAL7 SHISA6 SNAI2 HLA-C EDIL3 ERO1B SEL1L3 GPR160 TCEA3 MELTF KISS1R ST8SIA4 IRAK1 TBX5 MEOX2 PCSK9 FABP1 SORCS3 ZNF804A SLC35G2 DTNA RSPO3 HEY2 MTTP ZNF404 HOXA1 SUSD5 COL11A1 FGF9 AHSG NMRK1 SRGN VSNL1 PTGER4 CLYBL SYCP2L ARHGAP18 TIFA NFE2L3 CLDN10 DOK6 SCRN1 PAPPA FAM111A AIF1 JAZF1 TBXT GABRA4 PRKCB FAP SQLE CDX2 OGDHL ADD2 MT1H CYP26B1 STEAP1B PLP2 KCNIP4 MCUB AP1S3 TTR EPSTI1 ADAMTS15 ENPP2 LHFPL3 ZNF585B SIM1 RGS17 FGF10 FOXC1 C1orf115 COCH TDO2 B3GALNT1 HOXD1 ESX1 SMARCA2 MT2A PLA2G2A KIF5C BEND4 TFAP2C TESC SLC6A15 PSMB9 PLA2G4A NEBL EXPH5 SLC6A1 STOX1 DPYD LEF1 CELF4 HLA-DRA SPX APOB DNAJC6 GABRB1 PRSS12 FLT1 MGP ACSL6 NPY5R KLF9 BRINP3 C1QTNF7 LRIG3 ECHDC3 FGF4 SNAP25 FAM241A MYF6 BLVRB UCHL1 LEMD1 KLF8 GOLGA8N CD36 SLC44A1 PTGFR UNC80 TSPO PLPP2 LASP1NB GPM6A PPP2R2B MT1E GRIA1 ERG SLC27A6 PPP1R3C SKAP2 CD9 ANO3 RRAGD SERPINA1 SYNPR NT5E SLC18B1 AK7 MAP3K13 ZCCHC12 HSPA4L SPINK2 FGA FUT9 ZBTB20 CYP39A1 MYC CNTN1 HSPA2
Column: 13287_2016_449_MOESM2_ESM.xlsx-Suppl_Table2-Unnamed_1

Genes (211): EYA4 VSTM2L MICB GHRH CAPSL SLC1A1 DNAJC12 RPRML KCNJ13 SLCO6A1 SPARCL1 RBMS3 OGDHL ARPP21 NID1 HLA-F CMTM8 GNG11 PPP4R4 HLA-A DUSP4 MAL GLDN LMX1A NR4A2 PYGL PCSK1 CLDN10 MGARP ABI3BP PLS1 VSNL1 TEX15 CFAP126 GPR155 TRPM3 ASNS KCNS3 NRGN BEND4 CDKN2C LDB2 CD9 CDC20B MTUS2 NPTX2 HLA-C ADCYAP1 PRSS12 ELK3 MBNL3 FRRS1L PTGFR HLA-G SLC7A5 DIAPH2 HOXB8 LPCAT2 LRP1B DOK6 SCPEP1 LPL CD40 CFAP95 FAM181B ATP1A2 CNFN CYP1B1 PLEKHH2 PLPP2 FAM241A CLRN1 C3orf52 NRTN SRPX OLIG1 COL11A1 EDIL3 RLN2 CTHRC1 DKK2 TOX2 SLC6A1 CPNE8 RADX HSPA2 RASGEF1A ZNF804A HSPA4L SCN1A HMCN1 PTPRZ1 SLFN11 TRPM1 ITGA1 ZC3HAV1 DAPL1 HLA-B EML6 FOXP2 SYT6 TESC TTN PENK FAM162B BRINP3 MAFB PRND PELI2 ZBTB1 F11R C1orf115 ITM2A FAM81B GPR176 THEMIS2 S100A11 PRDM6 EPPK1 CALB1 SLFN13 GRIN2A ZFPM2 SLC17A8 DRC2 AK7 MLANA GABRB2 NFE2L3 TNNT1 UNC5A HOXB7 SPX MICA SEL1L3 LGALS1 COL5A1 MAB21L2 OPRK1 PAPPA PATJ SLITRK3 RERG GCH1 ELF4 C8orf88 ANO3 RNASE4 EFHD1 TSPO CLEC4G SLC18B1 FRZB NKAIN2 ZNF404 B3GALNT1 LYN CRLF1 TAFA4 CFAP70 ADAMTS15 KAT6B RBP7 PPP1R14A LRRC4C BST2 PLP2 NPY BCL2 NMNAT3 PRKCB LASP1NB WNT10A GSN TNNI3 LONRF2 EGF PDLIM1 STEAP1B GUCA1A MTHFD2 PDLIM5 PRDM16 SLC22A5 KLHL1 UGT8 ESRRG FOXC1 ANO5 RFLNB AQP3 COL1A2 LITAF IL13RA2 ADAMTS8 CRB1 SEMA3A FYB2 IGSF11 KIAA1755 FBXO2 RIPPLY3 SORCS3 ABCB4 ELOVL2 GRM3 RAB29 TRIM6 PFKP IL1R1 FABP7
Column: 13287_2016_449_MOESM2_ESM.xlsx-Suppl_Table2-Unnamed_5

Genes (326): OTX2 BBS9 AVEN ZNF697 GNG4 NRN1 SP8 GAREM1 RCBTB2 SCML1 PHACTR3 HEY2 NPR2 TSHZ2 STEAP1 SHOX2 FAM43A SNAP25 TEX15 SLCO6A1 SLC9A7 ST8SIA4 IL13RA2 LYN SLC44A5 IGDCC4 CFAP20DC COL4A6 RUNX1T1 HERC5 BICD1 PAPPA SLC1A1 AK7 PDZRN4 ITIH5 SAR1B NETO1 SBF2 CD70 LGR4 MTUS1 MT1HL1 RGS13 SNX10 SLFN12 ADA2 MEIOC ITM2A SPRY2 GPR176 CLDN10 LRIG3 WNT5A CHRM3 MITF SORCS3 COL1A1 EDNRB ADAMTS9 LHX2 EBF3 EPHA4 FGFBP3 NFE2L3 FYB2 ITGA1 GNG11 VSNL1 PHACTR2 EYA4 NUP160 TPD52L1 PRDM16 TOX2 SH3BGR SLC7A8 TBC1D30 SOCS2 MACROH2A1 CNTNAP2 WNT2B CFAP300 ADCYAP1 RSPO1 ELAVL4 WNT8B RTN1 KLHL14 APLNR MGARP SERPINB9 FAM162B LRP1B CARS1 GATA6 CPNE8 FMO1 RPRML PLEKHH2 HSPA4L HOXB7 ARHGAP18 MAB21L2 ZNF738 MT1X NME8 SPAG6 RSPO3 MARVELD1 ISG15 KCNS3 LGR5 CDK5R1 KISS1R OPCML SLIT1 SOST CTHRC1 SYTL2 GABBR2 PRDM11 ETV5 NR3C1 TMEM88 GREM2 HEY1 RBMS3 ARHGAP24 COL11A1 SMOC1 SULF1 DENND1B CYP26B1 ELOVL2 HECW2 HLA-C TPBG NTN4 TBC1D24 ARX WDR72 DKK1 AFAP1L2 TNFRSF25 COLEC12 EPHA7 RELN PGM5 ASTN1 BRINP3 FUT9 TNIK YME1L1 DOK6 MAP7 PWWP3B GRIA3 MSX2 SLC7A5 NMU ROR1 ANO3 SKAP2 RAB31 FAS GALNT12 GASK1B CFAP263 HLA-B PCDH17 RFLNB PLAAT1 SEMA3D CHST15 COL13A1 FOXQ1 PPARGC1A SLC18B1 SYNGR3 HSPA2 FASN TYRP1 CD9 ITPRIPL2 PPP4R4 MNS1 C8orf88 HS3ST2 BAG2 HOXB4 RADX HAS2 PRSS12 PRUNE2 OTULINL XCL1 SERPINH1 CRB1 RNASE4 CARTPT SFRP1 SLC35D2 PFKP DRAM1 SOX9 SAMD5 HOXC4 FBXO11 LGALS1 ABCA1 MTUS2 PID1 MICB EPPK1 LAYN KAT6B HPDL MINDY2 TFEB FMN1 C1orf53 KITLG SCN1A TRPM3 ASNS MMP1 IFI6 B2M LRRTM4 SEMA3A IQGAP2 CFAP95 ATP1A2 DMRTA2 GNGT1 SOX6 STMN4 SLC5A12 SP140L SLC4A11 MT2A EFEMP1 HLA-F B3GALNT1 PLA2G4A BCL2 POU4F2 RARB S100A4 SMARCA2 NSG1 OGDHL NEGR1 STAC RSPO2 MYLIP C12orf56 TSPO MXRA5 MLANA POU4F1 ESRRG PDE8A RRAGD NAV1 DMRT3 BLACAT1 LDB2 COL14A1 FBN1 EMX2 SST SLITRK4 PMAIP1 PHF19 SLFN11 GRIA4 MYO10 TMEM255A GSTO1 MT1H ANOS1 EBF1 ZNF804A CNTN3 SLC17A6 MT1F ADGRG2 UGT8 PRICKLE1 LHX9 BMP2 POU5F1B GABRB2 PCDH9 GLDN PENK PIK3R1 GRIA1 PRKCB HOXD4 FEZF2 NPTX2 FOSL2 PLPP5 POSTN CPED1 APOA1 NANOG NEFH CALB1 PRDM13 GLRX STEAP1B CPVL CD200 RAB29 ST6GAL2 CLDN1 HSD3B1 RASGRP1 SALL3 L1CAM OXR1 PDLIM1
Column: 13287_2016_449_MOESM2_ESM.xlsx-Suppl_Table2-Unnamed_9

Genes (12): MREG BTD LEF1 BCL2 NF2 PPL FGF10 FOXA2 CCN2 FRAS1 LAMA5 PDGFA
Column: 13287_2016_449_MOESM2_ESM.xlsx-Suppl_Table5-Unnamed_1

Genes (13): CNFN COL5A2 PAX6 BCL2 APC TFAP2A ATP7A COL1A2 STS DCT COL5A1 POU3F2 LEF1
Column: 13287_2016_449_MOESM2_ESM.xlsx-Suppl_Table5-Unnamed_2

Genes (20): PDGFA FST MAP2K1 COL5A1 BCL2 BTD TCF15 DHCR24 FLOT2 CNFN DSP FRAS1 EDA COL1A1 PPL ELF3 COL1A2 NF2 MREG ADAMTS2
Column: 13287_2016_449_MOESM2_ESM.xlsx-Suppl_Table5-Unnamed_3

Genes (17): STS TGFB2 APC CRABP2 DCT ATP7A BCL2 POU3F2 COL1A2 COL5A2 ANXA1 TFAP2A LEF1 SOX9 CTNNB1 COL3A1 PAX6
Column: 13287_2016_449_MOESM2_ESM.xlsx-Suppl_Table5-Unnamed_4

Genes (16): BCL2 CCN2 SOX9 EDA LAMA5 COL1A1 NF2 ELF3 GLI1 BTD FOXQ1 PDGFA PPL MADCAM1 FRAS1 POU2F3
Column: 13287_2016_449_MOESM2_ESM.xlsx-Suppl_Table5-Unnamed_5

Genes (17): SMAD1 HAND1 SNAI2 DLL3 EXT1 JAK2 SMAD3 TBX3 TBX6 LHX2 SLIT2 BMP4 TBXT MEST FOXC1 BMPR2 LEF1
Column: 13287_2016_449_MOESM2_ESM.xlsx-Suppl_Table5-Unnamed_6

Genes (12): HCK MATK LEF1 TBXT FOXC1 KLF4 FOXH1 EOMES TCF7L1 NODAL SNAI2 NF2
Column: 13287_2016_449_MOESM2_ESM.xlsx-Suppl_Table5-Unnamed_7

Genes (15): NR4A3 SMAD1 FOXC1 LEF1 LHX2 SLIT2 PRKAR1A EXT1 BMP7 SNAI2 SMAD3 BMP4 DLL3 EYA2 BMPR2
Column: 13287_2016_449_MOESM2_ESM.xlsx-Suppl_Table5-Unnamed_8

Genes (9): FOXH1 NF2 MATK TCF15 FOXC1 TCF7L1 HCK HTT EPB41L5
Column: 13287_2016_449_MOESM2_ESM.xlsx-Suppl_Table5-Unnamed_9

Genes (18): BMP7 FOXC1 LEF1 SNAI2 SMAD1 EXT1 GDF11 MEST DLL3 BMP4 ACVR2A TBX3 SMAD3 LHX2 SLIT2 EYA2 BMPR2 PRKAR1A
Column: 13287_2016_449_MOESM2_ESM.xlsx-Suppl_Table5-Unnamed_10

Genes (9): FOXH1 IKZF1 MATK LHX2 VEGFA HCK TCF7L1 KLF4 NF2
Column: 13287_2016_449_MOESM2_ESM.xlsx-Suppl_Table5-Unnamed_11

Genes (1514): COL5A2 UTY WWOX SH3KBP1 HOXA1 SKAP2 PLPPR1 SLC22A6 SOX5 SYNJ1 TM4SF18 JADE2 PAICS SLC52A2 TRIM23 CHD2 NPAT RTN4 SBNO2 ZNF439 DAGLB SCAMP1 TTC13 LRTM2 ZNF709 ZMYM6 OSBPL11 STK17B PALB2 TMEM134 MCCC2 USP42 NEFM DRC11 ING3 NUDT16 GPBP1L1 UBFD1 PACRGL NFKBIZ SMC5 EIF2S3 NME5 FGFR1OP2 RAB31 GSN GPD1 PARP8 KDM5A ZNF677 GLRB EFCAB14 TMEM170B RSBN1 SEZ6L EIF4G1 PHF21A TRPC6 VPS13B NDUFAF7 MBNL1 COX15 ZNF827 PDK1 HDX NEK9 IGH ARHGAP30 C6orf62 PTPN12 RAB30 ATM ZNF83 SMAD5 HMGCLL1 HS3ST2 MLLT3 DLC1 DEGS2 TIPRL ABCA1 RBM24 RPL36A RHBDF1 CPNE8 TMEM87A GART SKIL SLC16A10 MSRB3 ADGRL3 PRKD3 L1CAM PATJ CFLAR NEDD4 RIT1 ANKRD36 TMEM106C CD1D SYCP2L SCLY MGAT4C XG BIRC5 CNOT7 BAG4 TPM3 CCM2L EIF2AK4 DUSP26 GJC1 STYX BCL11B SOX17 MDFIC KLF5 PYDC1 UFM1 SIX3 PITPNC1 USP9Y ATG2B FLRT3 MTHFD2L RUNX1T1 SRGAP1 IKZF1 PPP3CA SYTL2 ESRRG KMT2A WDR41 MAP1A GTPBP8 LPAR1 ATP5IF1 SECISBP2L MYO10 TENM2 ENPP2 CCL26 FLVCR1 TANK KHDRBS2 SRGAP2C DUSP10 MOSPD1 DYNC1I2 HS6ST2 RBM27 TPGS1 TAFA5 PAPSS2 EEF1AKMT1 MBNL2 CCDC186 PLXNC1 NUDT18 VAMP1 NEXN PREPL FNBP1 VIL1 FAM241A AKAP9 BRAF TM4SF1 CELA3B INCENP NR2F2 NR1H3 RHOB PSMA5 SUZ12 DDHD1 OPA1 CLDN7 ATL1 FABP3 GAS1 SLC25A21 FNDC3A ZXDA WSB1 KCTD12 EPHA3 NDUFB6 PINK1 PTPN6 SAMHD1 RNGTT LSMEM1 DOCK8 PTBP3 NUSAP1 OVOL2 G3BP1 ACTR2 NPIPB15 PI4K2A CXCL12 EEA1 RBM25 NALF1 FZD2 CRISPLD1 QNG1 NUP214 ST6GALNAC5 ZNF654 MTMR6 PAPPA ISYNA1 TMEM37 PDE4B RIPOR2 RXYLT1 RAB5A PRICKLE2 ZMYM5 CCT8 ASXL3 UBE2T AMMECR1 CHRNA9 ARHGAP18 USP3 PMEPA1 FIGN PRDM2 OSBPL8 TYW3 SOX11 DGKE CD58 FKBP7 POP1 KANSL1L TRIM4 CBX5 IFT57 DCAF17 HAMP ENTPD4 SRR SCGB3A2 CDH3 STMN4 AFG2A USP10 TFAM FUBP3 MED4 CDH8 GADD45B ANXA1 MT1E SEC22C MAPKBP1 FOXA2 CDH2 TXNL1 ESR1 MRGPRF PARVA MEDAG WASHC4 CXCL11 HNMT MAT2A C2CD3 HMX2 LRRC3B TBC1D9 IFIT3 DGKK VGLL3 ZNF506 C6orf52 KLHL14 HNRNPM NCOA1 WBP4 USP4 GNS THSD7A PDE3A WAC RRAGD DHX9 SLC44A5 ADGRG6 FRMD6 GM2A TMEM67 CNTNAP3 ATAD2B HOXB4 CD300A GAS2L1 UGGT2 NETO2 LPP PSMD5 QKI ITPRID2 LACTB DTX3L SLITRK5 MOCS2 LHX8 INTS11 RUFY3 ATP6V1D SLC15A4 SP3 GNA14 LTAP1 SF1 S1PR3 CCL2 NAA16 PDX1 PWWP3B KLK8 AKR1C3 FBXL16 RAD51B TMEM218 ENY2 LHX2 TNIK RWDD2B PLAAT1 LIMCH1 NXT2 RHOBTB3 MYF6 KAT6B TMEM144 MCM6 HS2ST1 ZNF576 PDS5B CDC14A PRKD2 GGCX DLG1 EHBP1 ACTR8 TCHH SPRED1 GPX2 SEPSECS NECAP2 PLBD2 PTCRA CLDN23 CDADC1 GSAP PEX13 XPNPEP3 AANAT TESMIN ARL6 PHETA2 DPYSL4 PRTG SRSF10 CDX4 RIN3 MALL NCAPD2 RAD50 LAMTOR5 GLT1D1 MANEA ODAD1 NBPF8 CCDC13 ZFP64 NQO1 ENOSF1 EFHC2 BCL10 CRYZ NOVA1 CDH6 SCML1 PEAK1 FOXC1 CCDC185 NDUFS1 MAPK10 IQGAP1 ZNF175 NRP2 YKT6 NCAM1 GDA DMAC2L ILF3 C19orf33 KIF21A ADAMTS15 SPATS2 PIP4K2A RORA REXO1 TXLNG JUN DENND1A VAT1L SLC26A2 ECSCR LEMD1 TTC6 QRSL1 ADCYAP1R1 SERTAD2 ING1 INSIG1 FYN TLN1 WNT5A E2F2 ODF2 WASF2 CRIPT TIAM2 RGS5 SYCP1 ETFDH LARS1 TEAD1 SLC10A4 SYT4 ARHGAP32 DNAAF4 H2BC5 SLC38A6 L3MBTL1 ADCY2 SLC25A37 GNAI1 EIF3M RBM14 STON2 RBBP4 RAI1 ZNF558 ARIH1 NCK1 RIPOR3 GHRL SREK1 EML4 BMP5 LARP1B NUP58 ODAD3 RAB27B PALS1 HOXB6 XKR4 GK APELA ZNF248 RGS7 LRRIQ3 MAGI2 TMOD3 SLC38A4 C21orf91 ACBD3 SLFN12 MRPL30 CAPNS1 RMDN2 SHISAL1 AR MACROH2A1 TMTC2 RFX3 MOB1A GTF3C3 NAA25 CYP26A1 ELAVL4 CCDC152 SAMD3 PKLR NRF1 BRMS1L HGF EDNRB THUMPD3 MED13L PCDH18 ABLIM2 ZNF883 ORC5 NLRP2 ZCCHC10 SLIT2 CD7 LHFPL6 BAMBI DNAJC15 TTC28 ZBTB10 VTI1A FBXO33 KLHL27 SPSB2 INSC RAB29 ZNF503 PDLIM1 SCUBE3 AP4S1 CACNB2 RICTOR SLF2 LOXL1 CTSK PTER ALPG APOA2 HACD4 SLC25A47 SRGAP2 SMCHD1 RFX7 TMPO RPP30 PARD6G NAMPT TNRC18 IFIT1 ADAMTS1 PLSCR2 APPBP2 CHSY3 RAB17 NEGR1 PLCG2 ZNF717 CRAT GRIA3 SLC16A14 APLNR RBM5 CCDC32 SLC5A12 ELK3 NAB1 GNL3L DACT3 PSEN1 BUB1 SVIL MR1 DCAF12L1 METTL25 PPP1R17 OGFRL1 UBAP2L CYP1B1 CCND2 ANKRD13C SLC6A15 CAT TSC22D2 GRPR ALG10 CDH10 TMED10 MYL12A PTPRM RNF213 PARVB ZNF350 CXCR4 PDGFA HPN ABCA7 DERL1 FANCB TOX LUC7L3 SNAPC3 ANGPTL2 NPFFR2 CTBS STK40 EPRS1 TSPAN18 CREM PRKRA RGL1 AP5M1 IZUMO2 TRIR NTS CFAP95 ADAMTS9 POSTN GPRASP1 CTCFL ZNF260 PNISR NDUFA6 GPAM PGM2L1 CDH9 HIBADH CCDC27 FKRP LIX1L GPR143 TENM4 BDKRB2 CA11 CEP290 TNNI3K MATR3 UNC80 PTEN CLIP1 DSC2 PGAP1 TCHP STS MIB2 ARHGAP31 PHLDB2 FAM111B INSM1 CTSC ELN CERS6 TLE4 ANKRD50 CLMP PIK3C3 CRYZL1 CSAD ANXA2 TMEFF2 DACT1 VIM CDH11 GPATCH11 TP53BP1 H2BC12 MCTP1 CCL24 LYRM4 NXPH2 POLR1E SLC16A4 COPS8 NBPF3 MT1M ACTN1 C2orf76 QPCT LXN LIPT1 HSPA14 BCL6 KISS1R PTPN4 DHX30 DPPA5 TRAM2 SLC25A16 PSPC1 PRDM11 CYCS PRR15 PLS3 NME6 ARRDC4 STEAP1 WDR62 CPEB2 MCC VPS50 BRWD1 COIL MAP3K1 ANK2 CDC50B CST11 TSC22D1 PHF20L1 SLC30A9 AGFG1 RIT2 PNMA2 HOXC4 NR3C1 TXNDC17 IGFN1 SUPT7L FANCI SKIC3 GYPB SNCG MTUS1 DYNC2LI1 HYCC2 LRRN3 ZFP91 TMEM132D FAM117B COX11 KIF13A EIF4G3 CITED2 LRRC10B SMIM24 EED RC3H1 MRPS12 ROR2 NADK2 SF3B6 DEPDC4 RNF14 SLC60A2 NBPF20 CNIH3 GPM6A H2BC9 MAP2 RAB18 NAIP NIPBL EFEMP1 NAPA IGDCC3 IKBIP TRIM8 PIGG RAD52 LGALSL SLC12A1 ZNF300 VAMP3 ZFHX3 TOX4 WDR20 IGFLR1 DDX3Y DUSP1 RHOU AGBL4 JAKMIP2 SPINK5 ZNF43 FPGT MARVELD3 SLMAP SLFN13 BNC1 PLCB4 OSGIN2 ZBTB37 RIOX2 CHD4 LTN1 TSPYL5 ST6GAL2 VCPKMT TANC1 MAP4 ETNK1 GTF2F1 FGF4 MRPS16 VPS53 NEK1 CYB5B GSPT1 INVS H3C7 AMOTL2 CHM NCOA7 TMCC1 CAV1 AKR1E2 CTSF CEP350 SMYD2 TADA2A CA3 EIF1 PA2G4 LYN SP5 DPP6 RPS27A DNAJC27 SHISA9 MMAA CHCHD2 SCAF4 LPAR6 MAP4K5 PHF14 LIFR INTS7 SMOC2 SETD2 CIB1 PITX2 DNAJA4 ARMCX5 TTC39C COL2A1 DNAH7 DR1 GON4L ENPP1 OSBPL6 CCDC160 PLCB1 PKNOX2 FEM1C SMPDL3B USP25 CYLD DOCK1 PERP GSTO1 KLHL4 SWAP70 DAAM1 TAC3 TOP1 FNBP4 SMAD9 EBF2 SCIN ELP5 USP1 ELMO1 KPNA1 BAZ1A ZDHHC22 TAF1B FER GGA1 PROK2 KLHDC7A MSI2 RBM8A B3GNT7 COL21A1 COLEC12 PPP2R1B RBFOX2 TMF1 PRPF6 AP1M2 SUPT16H SFMBT2 SERPINB6 SPRED2 IL6ST KDM6B B3GALNT1 ATXN7L3B COL22A1 TMEM163 DNAJC3 NAA50 PRICKLE1 ASPM ZNF93 GPR160 KLHDC4 HAS2 ZNF326 NFIX ALDH6A1 SOAT1 RGCC ZNF254 TASOR2 SSR1 PBX3 NAP1L5 HEY1 ATP6V1C1 ATP1A2 SETBP1 ZFR ARHGEF7 ATG10 EGLN3 MED13 PABPC4L SPX TFDP1 PTPRD RASSF10 RBM6 KRT7 GARIN1B EIF1AY MEF2A SNRPA1 JSRP1 USP53 PHACTR2 TRMT10A FZD4 RBM19 MBP FZD1 CEP128 LRIG3 NAPG CPNE4 SPECC1 SNX16 FCF1 GNG2 WNT10B ORMDL1 MCFD2 CILP2 MBNL3 DPP10 TENT5A AGGF1 PTGR1 TMEM151B MLKL LMO3 NEXMIF CRISPLD2 IFT172 PLA2G2A SLC67A2 HIPK2 WARS2 GATC RSPO3 RAVER2 PDE10A PKIB SLC16A7 TNFRSF11B LPL ZER1 DDX49 EGR1 CLN6 CFAP418 ERAP1 NFIA MICAL2 HDAC9 IFI35 GDF3 ZNF655 NTN4 SHISA3 SNRNP48 GAS2 SPIRE1 FBXL4 KPNA3 ADAM12 IL17F CCDC18 KIF26A PLAGL1 SNX8 BCLAF3 TCF12 ARSK UBXN8 BRINP1 RSBN1L ARMC6 LLGL2 TPM2 FBXL14 SYT11 THRAP3 HDAC8 GPATCH2 ALCAM SOS1 MIS18BP1 STOX2 MACF1 SCAF11 DKK2 CNTFR PTGER3 ANGPTL8 GSK3B WLS AP1M1 RTF2 TYMS AP4M1 TMEM9B MT2A FKBP9 AASS MEIS2 CDC27 ARGLU1 TOMM40L STXBP3 CRLS1 TMEM158 RABL3 ACKR3 SULF1 NLE1 FRMD4B TCERG1L PTPRK YAP1 CHODL SEC23B EOMES DCTN5 CHD9 SH3YL1 ABHD5 DIS3 SCN4B RSRC1 RBM39 DNAJC12 USP2 SMPDL3A GNG12 GAB1 LRP4 RNPC3 GTF2H1 MLLT10 MTDH PLA2G4C KIF1A DACH1 CRYGD TNFAIP6 SEMA6A MAML2 KDM1B ZNF148 CALCRL QDPR GRB10 CPEB4 BMP2 GABRB2 RNF144B TIMP3 PLAT PPP4R3B KITLG RAB2A FN1 HLA-DMA NSD1 BORCS8 CLDN11 ASTE1 SMIM3 B3GLCT HAUS2 CEP95 BAG2 DRC8 H1-2 NFAT5 NOLC1 N4BP2L2 NDUFAF4 IGFBP7 COMT GNAL TBX1 NUP43 CHPT1 SFSWAP SLU7 GATA6 ACOX1 PDE3B MAFF EFNA5 SMC3 TMTC1 AAK1 GPNMB SLC13A3 NRIP1 NBN KNL1 NXPE3 RAPH1 BCL2L10 PSEN2 HLA-DPA1 KHNYN PLP1 GLTP GLUD2 SALL3 TMEM259 DES IL25 TRIM13 PRSS35 SLC35G1 PRTFDC1 SRSF11 ZNF75D CER1 PROS1 HTR2C ZNF667 SPAG8 TMEM47 PRSS12 TNC KHDC4 IRX2 ARHGAP29 GEN1 PTN INTS6L MICAL1 CYRIB TUT7 ELAVL1 NECTIN3 PHF3 APCDD1 PAPLN UNC13D WBP11 ZFP42 CARMIL3 PPP1R9A CCDC93 CDKN1C SOX15 CYB5A ACOXL FSD1L FGF18 MBD6 FBN1 DRAXIN RFX4 INTS6 TAF9B GREM1 C5orf24 BPNT1 AMZ1 ZNF814 TSTD1 YAF2 PPHLN1 RGMB INPP5F UTP25 CGAS CXXC4 NRGN CAP2 DAB1 USP51 SYNJ2 ZNF81 IGF1R GTSE1 SRSF3 SSTR1 NEDD9 DENR TAF1A PDGFC KLF6 CAPS2 IL1A LSAMP NLGN4Y PLEKHA2 MT1X SPPL2A PARM1 SIPA1L2 MAPK1IP1L FABP7 FGF2 EID3 ASCL1 CDK6 CTNNA3 TMEM267 FOXO3 RESF1 STK4 ABCB6 NRXN3 RBM41 LASP1NB ANGPT1 MEGF10 FAM3C ZNF652 BROX RBFOX1 LIAT1 VAPA CDK12 ZNF283 MAGI1 AFF3 RAPGEF2 CCDC88A AIG1 CFL2 MRAP2 NUP160 PARP9 SRY CTU2 CRACR2A SP8 TNMD UGCG PRDM1 KIRREL1 WNK1 FOLR1 PRKX PLIN4 ADRB2 CTNNB1 RAD51C PIK3R1 TMEM125 PSMG4 SLC18A2 CCDC167 MAP9 TTBK2 IRX1 USP34 EXD3 NACA MAL2 SOX1 ASXL1 OSTM1 TMED5 KLHL24 IQSEC2 WDFY2 PSME4 TTLL5 ASB8 CASP8 SIAE ASXL2 SLC35D1 HABP4 ATP11B NPTX1 TRAPPC13 C6orf136 ZNF823 ZFY CFDP1 PCDHB16 SUSD5 FGD6 NAT16 TCIM TRIM61 CACNB1 CUX1 BNC2 GRM3 DEPDC7 RAB3B ZNF385B JMJD4 RHBDL2 RAB40B DENND2D STRN MORN2 MIOS TGIF1 BMPR2 MED31 CDC42BPA SLC44A1 HTR7 CIP2A TOR1AIP2 SMARCA2 DNAJB1 REL BHLHE40 MAP6D1 MXD1 ARSD AP1S3 SELENOP TNFSF14 ANO1 UBE2Z UNC5A DDX17 ATRX RSF1 SREBF1 RCAN3 TTC39A BIK OSBPL3 GNAS IMMP1L PDK3 FST PAG1 ZNF567 SHISA6 ASAP1 CD36 ACP2 NFIB PDYN THAP6 TARS1 BCHE BOD1L1 SOX9 BICD2 CEP162 JMJD6 SNCAIP SLC39A8 TIMP4 TET2 ITGB8 PAK3 PLEKHM3 CDK2 SPA17 CALD1 C1orf94 BIRC7 CCDC177 SLC1A1 ATF7 ARSJ ANO4 FGFR2 POU2F3 ALG13 CAMK2D BSPRY SCO2 PLD5 AKR1C1 MAPDA NIBAN1 GLRX2 DKK1 CNKSR3 CA2 PCDHB15 TCP11L1 ACTR3 ZNF501 FXR1 LSM14B SLITRK4 HESX1 HTATSF1 FLT3LG TPCN1 C1orf53 ZNF808 GPR107 C8orf48 EFNB2 PCBP2 HS3ST4 SNAI2 ZNF605 TSPAN16 WASL PPM1A AUTS2 DDX52 PLA2G4A KIRREL2 SMAD7 MRI1 LEF1 ALG14 RGS14 NPY1R CCND1 CENPL KLF4 STMN2 SEMA3C JMY FBXW2 NGRN TRIML2 CXCL5 LRP2 COL12A1 GPX3 REV1 IGFBP5 DNMT3A ABI2 TEX9 CHST15 SMAD4 DOK5 KDM5D C1S PCDH7 TMEM156 ADAMTS3 DPYSL3 ZNF396 BCLAF1 ZNF451 CDA STAM2 MYRF TSLIG2 TGFBR3 CUL5 RPS4Y1 EPB41L5 MATCAP2 C9orf72 SNAP23 MCM4 FAM170A IFI16 PREX2 CLDN4 FOS PHF20 PSME3 ZEB2 IGFBP3 YTHDC1 AGO3 CCDC15 NCDN PTGR3 DIPK2A AMIGO2 EMC1 EFR3A CREBRF KMT2C SLC35F5 LRMDA ZFAND5 DNAAF5 NOG FMR1 FAT3 KHDRBS1 LRRC17 API5 HECTD1 CHIC2 CERT1 PTAR1 TPR PDLIM5 FRMD3 LY75 PRODH2 PNPO CINP GAD1 PHF7 HAPSTR1 FKBP15
Column: 13287_2016_449_MOESM2_ESM.xlsx-Suppl_Table6-Unnamed_1

Paper: PMC5203708 (part 1 of 2)
